Paper: PMC4077649
Gene lists read by software from the paper's tables and supplementary files (Rummagene). Names were converted to human gene symbols, whatever the organism studied; row order is not kept.

Column: pone.0100776.s001.docx-1-Closest_Gene_s
Caption: accordance with the American Thoracic Society or European Respiratory Society recommendations (Methods S1 in **File S1**)  This is a single file that contains all supporting information for the paper. Briefly, File S1 contains the following items: Methods S1, which describes further details of the cohort studies and the statistical methodology; Table S1, Details of SNP genotyping, quality control (QC), imputation, and statistical analysis across the 14 cohort studies; Table S2, Regression results for single nucleotide polymorphisms associated with the rate of change in FEV1 (mL/year) at P < 1 × 10-5 in the meta-analysis of 14 cohort studies (N = 27,249); Table S3, Regression results for single nucleotide polymorphisms associated with the rate of change in FEV1 (mL/year) at P < 1 × 10-5 in the meta-analysis of the five cohort studies with three or more FEV1 measurements per participant (N = 10,476); Table S4, Association of the 14 sentinel SNPs from the meta-analyses in the AGES-Reykjavík study (AGES) and the Lung Health Study (LHS) for the rate of change in FEV1 (mL/year); Table S5, Association of previously reported loci in GWAS of cross-sectional lung function with the rate of change in FEV1 (mL/year) in the meta-analysis of 14 cohort studies (N = 27,249); Table S6, mRNA expression profiling of the implicated genes at the two novel loci in human lung and control tissues; Table S7, Primers for mRNA expression profiling; Table S8, Summary of eQTL look-up for the most significant SNPs at the novel chromosome 11 and 15 loci; Figure S1, Manhattan and QQ plots for the meta-analysis of the rate of change in FEV1 in 14 cohort studies; Figure S2, Manhattan and QQ plots for the meta-analysis of the rate of change in FEV1 in the five cohort studies with three or more FEV1 measurements per participant; Figure S3, mRNA expression profiling in human lung samples from 219 COPD patients and 137 controls for A) IL16, B) STARD5, and C) ME3, using publicly available microarray data from the Lung Genomics Research Consortium site (http://www.lung-genomics.org/). The y-axes reflect the probe intensities of each gene transcript in the binary logarithm form, with the red dots indicating the average probe intensities and the red bars indicating standard deviation. The P values were calculated using the two-sample t-test.(DOCX)  Click here for additional data file
Genes (7): BAZ2B CACNG4 MYH11 NFIA SLC9D1 ST3GAL3 SV2B

Column: pone.0100776.s001.docx-3-Closest_Gene_s
Genes (9): BAZ2B CACNG4 MALRD1 ME3 MYH11 NFIA SLC9D1 ST3GAL3 SV2B

Column: pone.0100776.s001.docx-4-Gene
Genes (27): ADAM19 ADGRG6 AGER ARMC2 CCDC38 CDC123 CFDP1 FAM13A GSTCD HDAC4 HHIP HTR4 KCNE2 LRMDA LRP1 MECOM MFAP2 MMP15 NCR3 PID1 PTCH1 RARB SPATA9 TGFB2 THSD4 TNS1 ZKSCAN3
